Source: Rummagene, which extracts columns of genes from supplementary tables. Genes are given as human symbols even where the study used another organism, and not in the table's order.

Genes (7): SLC7A8 ANKRD33B FUT7 CLSTN3 COLQ REEP6 CYP4F2
Column: 41598_2021_88443_MOESM1_ESM.docx-0-Gene_Name
Caption: Five DEGs in adipose (ANKRD**3**)  Supplementary Information

Genes (20): SIGLEC1 LMX1B PAPSS2 ANKRD37 CFD CCN2 WDR86 IGFN1 CR2 TTN AOC1 C1S RGS16 ASCC2 CISH CSF1 C1QB FOS NPR3 EGR1
Column: 41598_2021_88443_MOESM1_ESM.docx-1-Gene_Name
Caption: Five DEGs in adipose (ANKRD**3**)  Supplementary Information

Paper: PMC8102591
